Paper: PMC12635866 (part 1 of 2)
Source: Rummagene, which extracts columns of genes from supplementary tables. Genes are given as human symbols even where the study used another organism, and not in the table's order.

Column: ALZ-21-e70930-s003.xlsx-DEGs_by_Cluster-Gene
Genes (868): ABCA1, ABCF1, ABCG2, ACE, ACOT11, ACTB, ACTG1, ACY3, ADGRD1, ADGRE2, ADGRE5, ADGRG1, ADI1, ADK, AFF3, AGO3, AGR2, AIMP1, AKAP7, ALAS1, AMN1, ANKRD22, ANXA3, ANXA5, APOC1, APOC2, APOE, APOL6, ARHGAP20, ARHGAP22, ARHGAP26, ARID4B, ARID5B, ARMH1, ARSD, ASAH1, ASAP1, ATF3, ATF5, ATF7IP2, ATOX1, ATP1B1, ATP2B1, ATP5MK, ATP6V1F, AZI2, B2M, B3GALNT2, BARD1, BASP1, BATF, BATF3, BAZ1A, BAZ1B, BBLN, BCAT1, BCL2, BCL2A1, BCL3, BCL6, BCO2, BEX3, BEX4, BHLHE41, BIN1, BOLA3, BRCA1, BRI3BP, BST2, BTG1, BTG2, BTG3, BTN3A2, C12orf43, C12orf57, C12orf75, C1orf162, C1orf54, C2, C3AR1, C5AR2, CACNA1D, CACNB4, CALHM6, CALM1, CALR, CAMK2D, CAMK2N1, CAPG, CASP4, CAST, CCDC102B, CCDC136, CCDC137, CCDC171, CCDC174, CCL2, CCL3, CCL3L1, CCL4, CCL4L2, CCL8, CCND1, CCR1, CD14, CD163, CD180, CD28, CD36, CD37, CD40, CD44, CD48, CD74, CD83, CD9, CDC5L, CDKN1A, CDKN1C, CEBPB, CEBPD, CEBPZOS, CELF2, CELF4, CEMIP2, CEP152, CEP290, CFAP210, CFAP97, CFD, CH25H, CHCHD10, CHDH, CHI3L1, CHST11, CIITA, CIMAP1B, CITED2, CITED4, CKB, CLEC12A, CLEC19A, CLEC2D, CLEC7A, CLEC9A, CLIC4, CMYA5, COX17, COX7B, COXFA4L3, CPEB4, CPNE3, CPQ, CPVL, CREB5, CREM, CRYAB, CSF1, CSRNP1, CST3, CSTB, CTSD, CTSL, CTSO, CXCL10, CXCL11, CXCR4, CXXC5, CYFIP2, CYLD, CYP20A1, DAAM1, DAB2, DAPP1, DBF4, DBI, DBT, DDIT3, DDIT4, DDX21, DDX52, DDX60, DDX60L, DEK, DENND1B, DERL3, DFFA, DGKH, DHRS7, DHRS9, DHTKD1, DIAPH1, DICER1, DIP2C, DIS3, DISP1, DKC1, DLEU7, DNAJA1, DNAJC1, DNMT1, DUSP1, DUSP2, DUSP5, DUSP6, DYNLL1, DYNLT1, DZIP3, EBI3, EDN1, EEF1A2, EGFL7, EGR1, EGR3, EHD4, EIF1AX, EIF2AK2, EIF2S2, EIF3A, EIF3J, EIF5B, ELL2, EMB, EMP3, ENPP1, ENPP2, EPB41, EPB41L2, EPHB2, EPRS1, EPS8, EPSTI1, ERAP2, EZR, FABP3, FABP5, FAM107B, FAM110B, FAM20C, FAS, FCER1G, FCGBP, FCGR1A, FCGR2A, FCGR3A, FEZ1, FFAR2, FFAR4, FGD4, FGF20, FGL1, FGL2, FMNL2, FNIP2, FOLR2, FOS, FPR1, FRA10AC1, FSAF1, FSCN1, FTH1, FXYD5, GABARAPL1, GADD45B, GADD45G, GALNT1, GAP43, GAS6, GAS7, GBP1, GBP3, GBP4, GCC2, GCH1, GK, GLCCI1, GLDN, GLRX, GLTP, GMCL1, GNAI1, GOLGA2, GOLGA4, GOLIM4, GP9, GPATCH2L, GPATCH4, GPBAR1, GPM6A, GPR155, GPR65, GPR84, GPRIN3, GSTM3, GYPC, H1-0, H1-10, H1-2, H2AC6, H2AJ, H2BC18, H4C3, H4C5, HACD4, HAMP, HAPLN3, HBB, HBD, HBEGF, HCAR2, HDAC9, HELLS, HELZ2, HERC5, HERC6, HESX1, HEXB, HIPK2, HIVEP1, HIVEP3, HLA-A, HLA-B, HLA-C, HLA-DMA, HLA-DMB, HLA-DPA1, HLA-DPB1, HLA-DQA1, HLA-DQA2, HLA-DQB1, HLA-DRA, HLA-DRB1, HLA-DRB5, HLA-F, HMOX1, HNMT, HNRNPAB, HNRNPM, HOMER1, HPS5, HPSE, HRH1, HSD17B6, HSP90AA1, HSP90AB1, HSP90B1, HSPA1A, HSPA1B, HSPA5, HSPA6, HSPA8, HSPB1, HSPH1, HVCN1, HYCC1, ICAM1, ID2, IER2, IER3, IER5, IER5L, IFI27, IFI35, IFI44, IFI44L, IFI6, IFIH1, IFIT1, IFIT2, IFIT3, IFITM1, IFITM2, IFITM3, IFRD1, IFT74, IGF1, IGF1R, IGFBP4, IGSF10, IGSF21, IL18, IL1A, IL1B, IL1RN, IL21R, IL27RA, IL3RA, IL4I1, IL6, IL7R, INHBA, INSR, INTS6, IQGAP1, IRAG1, IRF1, IRF2BPL, IRF7, IRF9, ISG15, ISG20, ITGA6, ITGAV, ITGAX, JAG1, JUN, JUNB, KANK2, KCNJ2, KCNMA1, KCNMB1, KDM6B, KGD4, KIF16B, KIF26B, KLF10, KLF2, KLF6, KLF9, LACC1, LACTB, LAG3, LAP3, LARP1B, LCP2, LDHA, LDLR, LGALS1, LGALS3, LGALS3BP, LGMN, LILRA2, LILRA4, LILRB1, LILRB2, LILRB4, LILRB5, LIMD2, LIMK2, LIMS1, LIN52, LIPA, LITAF, LMLN, LMO4, LMO7, LPL, LPP, LRG1, LRP12, LRRC39, LRRC58, LY6E, LYRM7, LYST, LYVE1, LYZ, MACF1, MAFB, MANF, MAP3K20, MAPK6, MAST4, MATK, MBP, MCF2L, METRNL, MFSD2A, MIEF1, MINDY2, MIS18BP1, MITF, MMP2, MMRN1, MMS22L, MNDA, MORC1, MPDZ, MRC1, MS4A4A, MS4A6A, MS4A7, MSR1, MT1M, MT2A, MT3, MTHFD2, MTHFR, MTLN, MTMR9, MTRFR, MTUS1, MX1, MX2, MYC, MYO1E, MYO9A, N4BP2, NAB2, NABP1, NAMPT, NAP1L1, NASP, NAV2, NBL1, NCF1, NCKAP5, NCOA7, NECTIN3, NEK6, NEXN, NFATC2IP, NFIA, NFIX, NFKB1, NFKB2, NFKBIA, NFKBID, NFKBIZ, NIBAN1, NICOL1, NIN, NPL, NR4A1, NR4A2, NRGN, NRP1, NRP2, NSA2, NT5C3A, NUAK1, NUB1, NUCLEOLIN, NUDT14, OAS1, OAS2, OAS3, OASL, ODC1, OLFM2, OLFML2B, OLFML3, OLR1, OPA3, OPRM1, ORAI2, OSBPL6, OSM, P2RY14, PADI2, PARP14, PARP9, PCDH12, PCNT, PCNX4, PCSK7, PCYOX1, PDE3B, PDE4B, PDGFA, PDIA3, PDIA4, PDIA6, PDK1, PDK4, PDPN, PECAM1, PHACTR1, PHACTR2, PHF23, PHF3, PHIP, PHPT1, PHYHIPL, PIGX, PIK3C2A, PILRA, PIM1, PIM3, PLA2G7, PLAAT4, PLAC8, PLAT, PLAUR, PLEK, PLK3, PLSCR1, PLXDC1, PLXND1, PMAIP1, PMEPA1, PMM2, PNPT1, POGLUT3, POLR1G, POLR2I, POLR2L, POU2F2, PPA1, PPM1K, PPP1R15A, PRDX1, PRKCB, PSD3, PSIP1, PSMB9, PSMD1, PSMD14, PSME1, PSME2, PTGER4, PTGS2, PTMS, PTPN2, PTPN7, PUM3, PYGL, QTMAN, RAB29, RAB42, RAB7B, RAB8B, RABGAP1L, RAD21, RAMP1, RAP2B, RAPGEF2, RAPGEF4, RASA4, RASGEF1B, RASGRP3, RASSF8, RBM41, RD3, RECQL, REL, RELB, RETN, REV3L, RGCC, RGL1, RGS1, RGS16, RGS18, RHOB, RHOBTB3, RIF1, RIGI, RNASE1, RNASE2, RNASE6, RNF213, RNF217, RPAP3, RRP15, RSF1, RSRC1, RTTN, RUFY1, RUNX1, RUNX3, RWDD1, S100A11, S100A4, S100A6, S100A8, S100A9, S100Z, SAMD9, SAMD9L, SBF2, SCIN, SCPEP1, SDF2L1, SELENBP1, SELENOP, SELL, SENP1, SERBP1, SERPINA1, SERPINB9, SERPING1, SET, SFMBT2, SFXN3, SFXN5, SGK1, SGK3, SH3BGRL3, SH3GLB1, SHFL, SHPRH, SHTN1, SIL1, SKAP2, SLC11A1, SLC12A5, SLC16A3, SLC1A2, SLC1A3, SLC27A5, SLC2A3, SLC2A6, SLC35E1, SLC35E3, SLC36A4, SLC40A1, SLC7A8, SMARCA4, SMC2, SMC3, SMCO4, SMIM1, SMIM14, SMIM29, SMYD3, SMYD4, SNAP25, SNCA, SNTB2, SNX10, SOCS3, SOCS6, SOD2, SP110, SPARC, SPART, SPATA13, SPATA6, SPATS2L, SPP1, SPTLC2, SQLE, SRGAP1, SRGAP2B, SRGAP2C, SRGN, SSBP2, ST3GAL1, ST3GAL5, STAB1, STARD4, STAT1, STAT2, STK17B, STMN1, STMN2, STX11, SUCNR1, SYF2, SYNDIG1, SYNJ2BP, SYT17, TAP1, TAP2, TARS1, TASL, TBX19, TCAF1, TCEAL3, TCEAL8, TCEAL9, TCEANC2, TCF4, TDG, TENT5A, TGFBR1, TIFA, TIGD4, TIMP1, TIPE1, TLE3, TLE4, TLR2, TMCO6, TMEM121B, TMEM144, TMEM176A, TMEM176B, TMEM192, TMEM52B, TMEM87B, TMIGD3, TMSB10, TNF, TNFAIP2, TNFAIP3, TNFRSF12A, TNFRSF21, TNFSF10, TNFSF13B, TNFSF15, TNK2, TNRC6B, TOP1, TPM3, TRIB1, TRIM14, TRIM22, TRIM24, TRIM56, TRIP11, TSC22D1, TSPAN5, TSPYL4, TTBK2, TUBA1A, TUBA1B, TUBA4A, TUBB, TUBB2A, TULP4, TXNIP, TYMP, UBE2J1, UCP2, UGCG, UNC5B, UNC5C, UQCC6, USF3, USP16, USP18, USP2, USP53, USP8, VAMP5, VDAC1, VIM, VSIG4, WARS1, WIPF3, WNT5A, XAF1, XBP1, XIAP, XRN1, XRN2, YBX3, YWHAH, YY1, ZBTB20, ZBTB38, ZC3H15, ZC3H6, ZC3HAV1, ZDHHC14, ZFHX3, ZFP36, ZFP36L1, ZFR, ZMAT3, ZMYND11, ZMYND8, ZNF117, ZNF16, ZNF292, ZNF33A, ZNF33B, ZNF493, ZNF568, ZNF593, ZNF626, ZNF714, ZNF778, ZNF891, ZNF90, ZNHIT1

Column: ALZ-21-e70930-s003.xlsx-DEGs_WT-gene
Genes (653): ABCF1, ABCG2, ACE, ACTB, ACTG1, ACY3, ADARB1, ADGRE2, ADGRE5, ADI1, ADK, AFF3, AFG3L2, AGR2, AKAP7, AKAP9, AMN1, ANKRD11, ANKRD22, ANKRD36C, ANOS1, ANXA3, ANXA5, AP1S2, APOBEC3C, APOC1, APOC2, APOE, APOL6, AQR, ARHGAP22, ARHGAP26, ARHGAP5, ARHGEF12, ARMH1, ASAH1, ASAP1, ATF3, ATF5, ATP1B1, ATP6V1F, B2M, BASP1, BATF, BATF3, BAZ1A, BBLN, BCL2A1, BCL3, BCL6, BCO2, BDP1, BEX3, BHLHE41, BIN1, BST2, BTG1, BTG2, BTG3, C12orf43, C12orf57, C12orf75, C2, C3AR1, C9orf78, CACNA1D, CACNB4, CALHM6, CALM1, CALR, CAMK1D, CAMK2D, CAMK2N1, CAPG, CASP4, CCDC136, CCDC30, CCDC59, CCL2, CCL3, CCL3L1, CCL4, CCL4L2, CCL8, CCND1, CCR1, CD14, CD180, CD36, CD37, CD40, CD48, CD74, CD83, CD9, CDKN1A, CDKN1C, CEBPB, CEBPD, CEMIP2, CEP162, CEP290, CEP97, CFAP210, CFD, CH25H, CHDH, CHST11, CIITA, CIMAP1B, CKB, CLEC12A, CLEC19A, CLEC7A, CLIC4, CMTM3, CMYA5, COX17, CPEB4, CPQ, CPVL, CREM, CRYAB, CSF1, CSRNP1, CST3, CSTB, CTSD, CTSL, CWC22, CXCL10, CXCL11, CXCR4, CYFIP2, CYLD, DAB2, DAPP1, DBI, DDIT3, DDIT4, DDX21, DDX52, DDX60, DDX60L, DHRS7, DIAPH1, DIS3, DKC1, DNAJA1, DSE, DUSP1, DUSP2, DUSP5, DUSP6, DYNLL1, DYNLT1, EBI3, EDN1, EGFL7, EGR1, EGR3, EHD4, EIF1AX, EIF2AK2, EIF2S2, EIF3A, EIF5B, EMB, EMP3, ENPP1, EPB41L2, EPHB2, EPRS1, EPSTI1, EXPH5, EZR, FABP3, FABP5, FADS1, FAM20C, FAM217B, FAM76A, FBXL20, FCGBP, FCGR1A, FCGR3A, FEZ1, FGF20, FHAD1, FMNL2, FNIP2, FOLR2, FOS, FOXP2, FPR1, FRA10AC1, FSCN1, FTH1, FXYD1, FXYD5, G0S2, GABARAPL1, GADD45B, GADD45G, GALNT1, GAP43, GAS7, GBP1, GBP3, GBP4, GCH1, GLCCI1, GLDN, GLRX, GNAI1, GNG13, GOLGA2, GOLGA4, GP9, GPATCH2L, GPM6A, GPR65, GPR84, GSTM3, GYPC, H1-2, H2AC25, H2AC6, H2AJ, H2BC18, HAMP, HBD, HBEGF, HDAC9, HDX, HELLS, HELZ2, HERC5, HERC6, HESX1, HIPK2, HLA-A, HLA-B, HLA-C, HLA-DMA, HLA-DMB, HLA-DOA, HLA-DPA1, HLA-DPB1, HLA-DQA1, HLA-DQA2, HLA-DQB1, HLA-DRA, HLA-DRB1, HLA-DRB5, HLA-F, HMGN2, HMOX1, HNRNPM, HPSE, HRH1, HSP90AA1, HSP90AB1, HSP90B1, HSPA1B, HSPA5, HSPA8, HSPB1, HSPH1, HVCN1, ICAM1, ID2, IER2, IER3, IER5L, IFI27, IFI35, IFI44, IFI44L, IFI6, IFIH1, IFIT1, IFIT2, IFIT3, IFITM1, IFITM2, IFITM3, IFRD1, IGF1, IGFBP4, IL1A, IL1B, IL1RN, IL27RA, IL3RA, IL4I1, IL6, INTS6, IPCEF1, IRF1, IRF7, IRF9, ISG15, ISG20, ITGAV, ITGAX, JAG1, JUN, JUNB, KANK2, KCNMA1, KCNQ3, KDM5B, KDM6B, KIF20B, KIF2A, KLF10, KLF6, LACTB, LAG3, LAP3, LARP1B, LDHA, LDLR, LGALS1, LGALS3, LGALS3BP, LGMN, LILRA2, LILRA4, LILRB2, LILRB4, LIMK2, LIMS1, LIPA, LITAF, LMO4, LPL, LRG1, LRRC39, LRRC75A, LY6E, LYVE1, MAFB, MAP3K20, MAST4, MATK, MB21D2, METAP2, METRNL, MFSD2A, MIEF1, MIS18BP1, MITF, MMRN1, MNDA, MORC1, MPDZ, MRC1, MS4A6A, MS4A7, MSR1, MT1M, MT2A, MT3, MTHFD2, MTIF3, MTRFR, MTSS1, MX1, MX2, MYC, MYO1C, MYO1E, NAB2, NABP1, NAMPT, NAP1L1, NBL1, NCF1, NCOA7, NECTIN3, NFIB, NFIC, NFIX, NFKB1, NFKB2, NFKBIA, NFKBID, NFKBIZ, NIBAN1, NIN, NLN, NOC3L, NPL, NRGN, NSA2, NT5C3A, NUCB2, NUCKS1, NUCLEOLIN, NUDT14, OAS1, OAS2, OAS3, OASL, OLFM2, OLFML3, OLR1, ORAI2, OSM, P2RY14, PADI2, PARP14, PARP9, PCNX4, PCYOX1, PDE3B, PDE4B, PDGFA, PDIA3, PDIA4, PDIA6, PDPN, PGPEP1, PHACTR1, PHAX, PHF23, PHKG1, PIK3C2A, PILRA, PIM1, PIM3, PLA2G7, PLAAT4, PLAT, PLAUR, PLEK, PLK3, PLSCR1, PMEPA1, PMM2, PMP22, PNPT1, POC1B, POLR1G, POU2F2, PPA1, PPM1K, PPP1R15A, PRDM1, PRDX1, PRKAR2A, PRKCB, PRPF18, PSD3, PSMB9, PSMD1, PSMD14, PSME1, PSME2, PTGER4, PTGS2, PTMS, PTPN2, PTPN7, PURB, RAB42, RAB7B, RAB8B, RABGAP1L, RALBP1, RAMP1, RANBP2, RAP2B, RAPGEF2, RAPGEF4, RASAL2, RASGEF1B, RASGRP3, RASL10A, RASSF8, RECQL, REL, RELB, RETN, REV3L, RGS1, RGS16, RGS18, RHOBTB3, RIGI, RNASE6, RNF213, RORA, RP9, RPAP2, RPAP3, RRP15, RTTN, RUFY1, RUNX1, RUNX3, S100A11, S100A13, S100A6, S100A8, S100A9, SAMD1, SAMD9, SAMD9L, SASS6, SCIN, SCPEP1, SDF2L1, SELENBP1, SENP1, SERPINB9, SERPING1, SET, SFMBT2, SGK1, SH3BGRL3, SH3GLB1, SHFL, SHTN1, SIGLEC1, SIGLEC8, SLC11A1, SLC16A3, SLC1A2, SLC1A3, SLC2A3, SLC2A6, SLC35E1, SLC4A4, SMARCA4, SMC2, SMCO4, SMIM14, SMIM29, SMYD3, SMYD4, SNAP25, SOCS1, SOCS3, SOCS6, SOD2, SP110, SPATA13, SPATA6, SPP1, SPRYD7, SPTBN1, SPTLC2, SQLE, SRGAP2B, SRGAP2C, SRGN, SSBP2, ST3GAL1, ST3GAL5, STAB1, STAT1, STAT2, STMN1, STX11, SUCNR1, SVIP, SYNDIG1, SYNJ2BP, SYT6, TAP1, TAP2, TBX19, TCEAL3, TCEAL8, TCF4, TDG, TDRD15, TENT5A, TGFBR1, TGIF1, THBD, TIFA, TIGD4, TIPE1, TLE4, TLR2, TMCO6, TMEM121B, TMEM144, TMEM154, TMEM176A, TMEM176B, TMEM52B, TMSB10, TNF, TNFAIP2, TNFAIP3, TNFRSF12A, TNFRSF21, TNFSF10, TNFSF13B, TNK2, TNRC6B, TOP1, TPM3, TRIB1, TRIM14, TRIM22, TRIM56, TRMT1, TRMT10A, TTL, TUBA1B, TUBA4A, TUBB, TXNIP, TYMP, UBE2J1, UCP2, UGCG, UNC5B, UQCR10, USP18, VDAC1, VIM, VSIG4, WARS1, WIPF3, WNT5A, XAF1, XBP1, XRN1, YWHAH, YY1, ZC3H6, ZC3HAV1, ZFP36, ZFP36L1, ZKSCAN1, ZMAT1, ZMAT3, ZMYND11, ZNF33A, ZNF33B, ZNF420, ZNF431, ZNF503, ZNF626, ZNF714, ZNF90

Column: ALZ-21-e70930-s003.xlsx-DEGs_5XFAD-gene
Genes (731): ABCA1, ABCF1, ABCG2, ACTB, ACTG1, ACY3, ADGRE2, ADGRE5, ADI1, AFF3, AGO2, AGO3, AGR2, AIMP1, AMN1, ANKRD22, ANXA3, ANXA5, APOBEC3C, APOC1, APOC2, APOE, APOL6, ARHGAP22, ARHGAP26, ARID5B, ARMCX2, ASAH1, ATF3, ATF5, ATF7IP2, ATOX1, ATP1B1, ATP2B1, ATP6V1F, AZI2, B2M, B3GALNT2, BASP1, BATF, BATF3, BAZ1A, BAZ1B, BBLN, BCL2A1, BCL6, BCO2, BEX4, BHLHE40, BHLHE41, BIN1, BIRC3, BNC2, BST2, BTG1, BTG2, BTG3, BTN3A2, C12orf75, C1orf162, C1orf54, C2, C3AR1, C9orf78, CACNA1D, CACNB4, CALM1, CALR, CAMK2D, CAMK2N1, CAPG, CASP4, CASP7, CAST, CCDC102B, CCDC136, CCDC137, CCDC25, CCDC6, CCDC82, CCL2, CCL3, CCL3L1, CCL4, CCL4L2, CCL8, CCND1, CCR1, CD14, CD180, CD2AP, CD36, CD37, CD40, CD48, CD74, CD83, CD9, CDKN1A, CDKN1C, CEBPB, CEBPD, CEBPZOS, CELF2, CEP290, CEP350, CEP95, CFAP210, CFAP97, CFD, CH25H, CHCHD10, CHDH, CHI3L2, CHMP2B, CHST11, CIMAP1B, CISD1, CITED2, CITED4, CKB, CLDN1, CLEC11A, CLEC19A, CLEC2D, CLEC7A, CLEC9A, CLPB, CMKLR1, CMTM3, CMYA5, CNFN, COXFA4L3, CPEB4, CPNE3, CPQ, CPVL, CREM, CRYAB, CSRNP1, CST3, CSTB, CTSD, CTSL, CTSO, CWC22, CXCL10, CXCL9, CYFIP2, DAAM1, DBF4, DBI, DBT, DDIT3, DDIT4, DDX21, DDX60, DDX60L, DEK, DERL3, DHRS7, DHRS9, DHTKD1, DICER1, DKK1, DLEU7, DLG1, DNAJA1, DNAJC1, DNAJC21, DNAJC8, DST, DSTN, DTNA, DUSP1, DUSP10, DUSP5, DYNLL1, DYNLT1, E2F3, EBI3, EDN1, EEA1, EEF1A2, EGFL7, EGR1, EGR3, EHD4, EIF2AK2, EIF2S2, EIF3J, ELL2, EMB, ENPP1, ENPP2, EPB41L2, EPHB2, EPRS1, EPSTI1, FABP3, FABP5, FAM107B, FAM204A, FAM20C, FARP1, FCGBP, FCGR1A, FCGR2A, FCGR3A, FFAR2, FGD4, FGF20, FGL2, FKTN, FNIP2, FOLR2, FOS, FOXP1, FOXP2, FPR1, FRA10AC1, FSAF1, FSCN1, FTH1, FXYD5, GABARAPL1, GADD45B, GALNT1, GAP43, GAREM1, GAS6, GBP1, GBP4, GCC2, GCH1, GIMAP7, GK, GK5, GLCCI1, GLDN, GLRX, GLTP, GMCL1, GOLGA4, GOLIM4, GP9, GPATCH11, GPATCH4, GPBAR1, GPM6A, GPR155, GPR65, GPR84, GSTM3, GYPC, H1-0, H1-10, H1-2, H2AC6, H2AJ, H2BC18, H2BC9, H4C3, H4C5, HACD4, HAMP, HAPLN3, HAUS6, HBD, HBEGF, HELZ2, HERC5, HESX1, HIPK2, HIVEP3, HLA-A, HLA-B, HLA-C, HLA-DMA, HLA-DMB, HLA-DOA, HLA-DPA1, HLA-DPB1, HLA-DQA1, HLA-DQA2, HLA-DQB1, HLA-DRA, HLA-DRB1, HLA-DRB5, HLA-F, HMOX1, HNRNPM, HPS5, HPSE, HRH1, HSD17B6, HSP90AA1, HSP90AB1, HSP90B1, HSPA1B, HSPA5, HSPA6, HSPA8, HSPB1, HSPH1, HVCN1, HYCC1, ICAM1, ID2, IDO1, IER2, IER3, IER5, IER5L, IFI27, IFI35, IFI44, IFI44L, IFI6, IFIH1, IFIT1, IFIT2, IFIT3, IFITM1, IFITM2, IFITM3, IFRD1, IGF1, IGFBP4, IGSF10, IGSF21, IL18, IL1B, IL1RN, IL21R, IL27RA, IL3RA, IL4I1, IL6, INHBA, INTS6, IPCEF1, IRF1, IRF2BPL, IRF7, IRF8, IRF9, ISG15, ISG20, ITGAV, ITGAX, JAG1, JUN, JUNB, KANK2, KCNJ2, KCNMA1, KCNMB1, KDM6B, KDM7A, KGD4, KLF2, KLF6, LACC1, LACTB, LAG3, LAP3, LCP2, LDHA, LGALS1, LGALS3, LGALS3BP, LGMN, LILRB1, LILRB4, LIMA1, LIMD2, LIMK2, LIMS1, LIN52, LIPA, LITAF, LMO4, LMOD3, LPL, LRG1, LRP12, LRRC39, LRRC58, LY6E, LY6G5C, LYRM7, LYVE1, LYZ, MACF1, MAFB, MANF, MAP7D3, MAPK6, MDK, METRNL, MFSD2A, MICOS13, MIEF1, MIMS2, MIS18BP1, MITF, MMP2, MMRN1, MNDA, MORC1, MRC1, MS4A6A, MS4A7, MSH3, MSR1, MT1M, MT2A, MT3, MTHFD2, MTHFR, MTLN, MTUS1, MX1, MX2, MYC, MYO1E, MYO9A, N4BP2, NAB2, NABP1, NAMPT, NAP1L1, NCF1, NCKAP5, NCOA7, NEK6, NFIX, NFKB1, NFKB2, NFKBIA, NFKBID, NFKBIZ, NIBAN1, NICOL1, NIN, NPL, NRDE2, NRGN, NRP2, NSA2, NSRP1, NT5C3A, NUB1, NUBPL, NUDT14, OAS1, OAS2, OAS3, OASL, ODC1, ODF2L, OLFM2, OLFML2B, OLFML3, OLR1, ORAI2, OSBPL1A, OSBPL6, OSM, OXR1, PADI2, PAQR5, PARP14, PARP15, PARP9, PCNT, PCNX4, PCYOX1, PDE4B, PDGFA, PDIA3, PDIA4, PDIA6, PDK1, PDK4, PDPN, PER3, PHACTR1, PHF3, PHPT1, PIK3C2A, PILRA, PIM1, PIM3, PLA2G7, PLAAT4, PLAC8, PLAT, PLAUR, PLEK, PLEKHH3, PLK3, PLSCR1, PLTP, PMAIP1, PMEPA1, PNPT1, POGLUT3, POU2F2, PPA1, PPM1K, PPP1R15A, PPP2R5E, PRDM1, PRDX1, PSD3, PSIP1, PSMB9, PSME1, PSME2, PTGER4, PTMS, PTPN2, PTPN7, PTPRN2, PUM3, PYGL, RAB29, RAB42, RABEP1, RABGAP1L, RALBP1, RAMP1, RAP2B, RAPGEF2, RAPGEF4, RASAL2, RASGEF1B, RASGRP3, RASSF8, RBBP6, RBM41, RD3, REL, RELB, RFX1, RGCC, RGL1, RGS1, RGS16, RGS18, RHOBTB3, RIF1, RIGI, RNASE1, RNASE6, RNF213, RPAP3, RSF1, RSRC1, RTF1, RTTN, RUNX1, RUNX3, S100A11, S100A8, S100A9, SAMD9, SAMD9L, SBNO1, SCIMP, SCIN, SCPEP1, SDF2L1, SELL, SENP1, SERPINA1, SERPINB9, SERPING1, SESN3, SET, SFMBT2, SFXN1, SGK1, SGK3, SH3BGRL3, SH3GLB1, SHFL, SIGLEC11, SIL1, SLC11A1, SLC12A5, SLC1A2, SLC1A3, SLC2A11, SLC2A3, SLC35E3, SLC36A4, SLU7, SMARCA4, SMC3, SMC6, SMCO4, SMIM14, SMIM29, SMNDC1, SMYD3, SNAP25, SNRNP27, SNX22, SOCS3, SOCS6, SOD2, SOX4, SP110, SP4, SPARC, SPATS2L, SPP1, SPTLC2, SQLE, SRBD1, SRGAP2B, SRGAP2C, SRGAP3, SRGN, SSBP2, SSPN, ST3GAL1, ST3GAL5, STAB1, STARD4, STAT1, STAT2, STK17A, STK17B, STMN1, STMN2, SVIP, SYF2, SYNDIG1, SYNJ2BP, SYT6, TAP1, TAP2, TARS3, TASL, TCEAL3, TCEAL8, TCEAL9, TCF4, TENT5A, TGFBR1, TGIF1, TIFA, TIGD4, TIPE1, TLE3, TLE4, TLR2, TLR5, TMCO6, TMEM121B, TMEM176A, TMEM176B, TMEM192, TMEM52B, TMIGD3, TMSB10, TNFAIP2, TNFRSF12A, TNFRSF21, TNFSF10, TNFSF13B, TNK2, TNRC6B, TOP1, TOPBP1, TPM3, TRIM14, TRIM22, TRMT1, TRPS1, TTBK2, TUBA1A, TUBA1B, TUBA4A, TUBB, TXNIP, TYMP, TYW3, UCP2, UGCG, UQCR10, USP16, USP18, USP42, USP53, VAMP5, VDAC1, VPS53, VSIG4, WARS1, WIPF3, XAF1, XBP1, XRN1, XRN2, YWHAH, ZBTB20, ZC3H15, ZC3H6, ZCCHC10, ZCRB1, ZFHX3, ZFP36, ZFP36L1, ZMAT3, ZMYND11, ZMYND8, ZNF292, ZNF33A, ZNF33B, ZNF430, ZNF503, ZNF618, ZNF891, ZNF90, ZNHIT1, ZSWIM6

Column: ALZ-21-e70930-s003.xlsx-DEGs_PS19-gene
Genes (481): ABCA1, ABCG2, ACTB, ACTG1, ACY3, ADGRD1, ADGRE2, ADGRG1, ADK, AGR2, ALAS1, ALDH5A1, ANKRD22, ANXA3, ANXA5, APOC1, APOC2, APOE, APOL6, ARHGAP22, ARHGAP26, ARID5B, ASAH1, ATF5, ATP1B1, ATP6V1F, B2M, BATF, BATF3, BAZ1A, BBLN, BCL2A1, BCL6, BEX3, BHLHE41, BIN1, BST2, BTG1, C12orf75, C1orf162, C1orf54, C2, C3AR1, CACNA1D, CACNB4, CALHM6, CALM1, CALR, CAMK2D, CAMK2N1, CAPG, CASP4, CCL2, CCL3, CCL3L1, CCL4, CCL4L2, CCL8, CCND1, CCR1, CD14, CD163, CD180, CD28, CD36, CD37, CD40, CD48, CD74, CD83, CD9, CDKN1A, CEBPB, CEBPD, CEMIP2, CFAP210, CH25H, CHDH, CHST11, CIMAP1B, CITED4, CKB, CLEC12A, CLEC2D, CLEC7A, CLEC9A, CMTM3, CPEB4, CPVL, CREM, CST3, CSTB, CTSD, CTSL, CXCL10, DAAM1, DAB2, DAPP1, DBI, DDIT3, DDIT4, DDX21, DDX60, DDX60L, DENND1B, DHRS7, DHRS9, DNAJA1, DOCK1, DUSP1, DYNLT1, EBI3, EGFL7, EHD4, EIF1AX, EIF2AK2, EIF5B, ELL2, EMB, EMP3, ENPP2, EPB41L2, EPSTI1, FABP3, FABP5, FAM107B, FAM20C, FCGR1A, FCGR3A, FGD4, FGL1, FGL2, FMNL2, FNIP2, FOLR2, FOS, FOXP1, FPR1, FSCN1, FTH1, FXYD5, GABARAPL1, GADD45B, GALNT1, GAS6, GAS7, GBP1, GBP4, GCC2, GCH1, GK, GLCCI1, GOLGA4, GP9, GPATCH4, GPR65, GPR84, GPRIN3, GYPC, H2AC6, HACD4, HAMP, HBD, HERC5, HEXB, HIVEP1, HIVEP3, HLA-A, HLA-B, HLA-C, HLA-DMA, HLA-DMB, HLA-DPA1, HLA-DPB1, HLA-DQA1, HLA-DQA2, HLA-DQB1, HLA-DRA, HLA-DRB1, HLA-DRB5, HLA-F, HMOX1, HNRNPAB, HPSE, HSP90AA1, HSP90AB1, HSP90B1, HSPA1B, HSPA5, HSPA8, HSPB1, HSPH1, ICAM1, ID2, IER2, IER3, IER5L, IFI27, IFI35, IFI44, IFI44L, IFI6, IFIH1, IFIT1, IFIT2, IFIT3, IFITM1, IFITM2, IFITM3, IFRD1, IFT74, IGF1, IGF1R, IGFBP4, IGSF21, IL18, IL1A, IL1B, IL1RN, IL3RA, IL4I1, INSR, IPCEF1, IQGAP1, IQGAP2, IRF1, IRF2BPL, IRF7, IRF9, ISG15, ISG20, ITGA6, ITGAX, ITPR1, JAG1, JUN, JUNB, KCNAB3, KDM6B, KLF10, KLF6, LACTB, LAG3, LAP3, LCP2, LDHA, LGALS1, LGALS3BP, LGMN, LILRA2, LILRB4, LILRB5, LIMD2, LIMK2, LIMS1, LIPA, LITAF, LMO4, LPL, LY6E, LYVE1, MAFB, MANF, MAP3K20, MATK, MBP, METRNL, MFSD2A, MIS18BP1, MMP2, MNDA, MPDZ, MRC1, MS4A6A, MS4A7, MSR1, MT1M, MT2A, MT3, MTHFD2, MX1, MX2, N4BP2, NAB2, NABP1, NAMPT, NAP1L1, NCF1, NCOA7, NEK6, NEXN, NFKB1, NFKB2, NFKBIA, NFKBID, NFKBIZ, NIBAN1, NPL, NRP1, NT5C3A, OAS1, OAS2, OAS3, OASL, OLFML3, OLR1, ORAI2, PARP14, PARP9, PDE3B, PDE4B, PDGFA, PDIA3, PDIA4, PDIA6, PDK1, PDK4, PDPN, PECAM1, PHACTR1, PIEZO2, PILRA, PIM1, PIM3, PLA2G7, PLAAT4, PLAT, PLAUR, PLEK, PLK3, PLSCR1, PLXDC1, PLXND1, PMAIP1, PMEPA1, PMP22, PNPT1, POGLUT3, POU2F2, PPA1, PPM1K, PPP1R15A, PRDX1, PSMB9, PSME1, PSME2, PTGER4, PTMS, PTPN2, PYGL, RAB7B, RABGAP1L, RAMP1, RAPGEF2, RASGEF1B, RASSF8, RD3, REL, RELB, RGS1, RGS16, RGS18, RNASE1, RNASE2, RNASE6, RNF213, RTTN, RUNX1, S100A11, S100A13, S100A4, S100A6, S100A8, S100A9, SAMD9, SAMD9L, SCIN, SCPEP1, SDF2L1, SELENOP, SELL, SERPINA1, SERPINB9, SERPING1, SFMBT2, SGK1, SH3BGRL3, SH3GLB1, SHFL, SHTN1, SLC11A1, SLC1A3, SLC2A3, SLC7A8, SMCO4, SMIM29, SMYD3, SNCA, SNTB2, SOCS6, SOD2, SP110, SPARC, SPATA13, SPATS2L, SPP1, SPTLC2, SQLE, SRGAP1, SRGAP2B, SRGAP2C, SRGN, SSBP2, ST3GAL5, STAB1, STAT1, STAT2, STK17A, STMN1, SUCNR1, SYNDIG1, SYT17, TAP1, TAP2, TASL, TCEAL3, TDRD15, TENT5A, TGFBI, TGFBR1, TIFA, TIMP1, TLE4, TLR2, TMCO6, TMEM144, TMEM176A, TMEM176B, TMEM52B, TMEM87B, TMIGD3, TMSB10, TNF, TNFAIP2, TNFAIP3, TNFRSF12A, TNFSF10, TNFSF13B, TNFSF15, TNK2, TNRC6B, TPM3, TRIB1, TRIM22, TRIM56, TSPAN5, TUBA1A, TUBA1B, TYMP, UBE2J1, UCP2, UGCG, UNC5C, UQCC6, USP18, USP2, USP53, VIM, VSIG4, WARS1, WDR43, XAF1, XBP1, YWHAH, ZC3H15, ZC3HAV1, ZFHX3, ZFP36, ZFP36L1, ZNF568, ZNF90
